Paper: PMC5244854
Source: Rummagene, which extracts columns of genes from supplementary tables. Genes are given as human symbols even where the study used another organism, and not in the table's order.

Column: mco-06-01-0007.nxml--Official_symbol
Caption: basic helix-loop-helix transcription factor’ and mammalian achaete-scute homologues (MASH), comprises five family members (ASCL1-ASCL5; **Table I**)  Function of the achaete-scute complex-like family membersASCL1ASCL2ASCL3ASCL4ASCL5
Genes (5): ASCL4, ASCL3, ASCL2, ASCL1, ASCL5
